Paper: PMC5762769
Source: Rummagene, which extracts columns of genes from supplementary tables. Genes are given as human symbols even where the study used another organism, and not in the table's order.

Column: 41598_2017_Article_18599.nxml--Gene_name
Caption: were detected by iTRAQ proteomic analysis. We identified 68 significant differentially expressed proteins (Table **2**)  Differently expressed proteins between KD patients and the normal controlsHBDPGRPCNANOS2HPSECDK2TFRELABCL2HPKLK3FOSORM1FBXO7GAPDHCFL1PF4AZGP1VCPAPEHPF4V1ESR1FEM1AFERMT3COL1A2TLN1SSBP1LTFHPXTHBS1IGHV3–30IDH2PRDX6CALRIDH3AMPOLTBP1MMRN1SERPINA3ACTG1KRT1NDUFS2IGHG1GCSERPINA1SPTA1ITLN1MFAP4BPIFB1CFHR2INHBCPZPSPP2SHBGMGAT1ALDH1A1CNDP1CFHR4SERPINA7SERPINA4APOL1CFHFETUBAGTAPOC4IGKV4–1LPAPRKCE
Genes (65): ACTG1, AGT, ALDH1A1, APEH, APOC4, APOL1, AZGP1, BCL2, BPIFB1, CALR, CDK2, CFH, CFHR2, CFHR4, CFL1, CNDP1, COL1A2, ESR1, FBXO7, FEM1A, FERMT3, FETUB, FOS, GAPDH, GC, HBD, HP, HPSE, HPX, IDH2, IDH3A, INHBC, ITLN1, KLK3, KRT1, LPA, LTBP1, LTF, MFAP4, MGAT1, MMRN1, MPO, NDUFS2, NOS2, ORM1, PCNA, PF4, PF4V1, PGR, PRDX6, PRKCE, PZP, RELA, SERPINA1, SERPINA3, SERPINA4, SERPINA7, SHBG, SPP2, SPTA1, SSBP1, TF, THBS1, TLN1, VCP
